Paper: PMC5309794 (part 2 of 2)
Gene lists read by software from the paper's tables and supplementary files (Rummagene). Names were converted to human gene symbols, whatever the organism studied; row order is not kept.

Column: ncomms14343-s4.xlsx-Human_melanoma_RNK-Rank_ordered_genes_representing_invasive_versus_proliferative_gene_signatures_of_human_melanoma_from_Verfaillie_et_al_Nat_Commun_2015_Apr_9_6_6683
Caption: Supplementary Data 3GSEA comparing the in vivo ZMEL1 signature to human melanomas with the invasive or proliferative gene signature
Genes (1297): FAM174B COL3A1 MBP ESM1 STK33 FPR3 CNN2 LRRC4B ADARB1 ITGB1 SIRPA TMEM200A ITPKB GGCT HRH1 POU2F2 CRISPLD2 ANPEP TMEM119 BIRC3 FLNB PAPPA2 SUSD1 TMPRSS13 DCBLD1 VEGFA TIFA ST3GAL6 GREB1 NFKBIA SSH2 ARTN DHX33 DGKA GBP4 EXT1 RRAD CAMK1D MT1A TENM1 LONRF1 S1PR3 ASB4 KDR AMIGO2 ZFYVE16 BMAL2 PITX1 LZTS1 BRSK2 PKP2 ARHGDIB IRS1 CXCL2 VAT1 MAGEA4 CFAP61 CELSR2 SYDE1 KLHL4 SMPDL3A LINGO1 NIBAN2 NR4A1 BACE2 COL8A1 LAMC2 KCTD1 MAGEB2 OSTM1 MFSD12 PIP4K2A PLAAT4 SCD HHIPL2 RRAS PRSS33 FASN DLL3 EIF4EBP2 GDF5 SCN9A MAPK4 FAM161A TRPM8 SSTR1 FBXL16 SS18L1 HSPA12A DNAH2 IL33R IGSF3 SOX13 CDK15 RASEF CLN3 PLCB3 TPD52 RXRG GAS7 KRT8 SLC24A4 CDH12 C1orf198 STX1A CYP27A1 SGCD ECSCR TFPI CABLES1 HSPB6 AR ANKRD6 FAM167A MSI1 FNBP1L PCOLCE GLIPR1 CHL1 DAAM1 CA12 PCSK9 TRIM21 IGSF11 HPS1 PDGFB CCL18 PCDHB3 VASP FAXDC2 R3HCC1L BCAT1 TOR4A PLEKHH1 AP1S2 SLAIN1 CDKN2A NR4A3 AK9 RAB17 FAM222A NKX2-5 SHC2 FARP1 COL1A1 CTSH TPM4 WNT5A EPS8L2 HACD4 ITGA5 ITIH5 SPANXC GPR68 CECR2 CNTN1 GYG2 PAPPA NXN DAPK1 RBCK1 PIP5K1B TAFA5 ST3GAL5 EPAS1 PCDHGA11 SPTBN2 PSEN2 ATP6V0A1 TAGLN LY6K IL18R1 PTEN TMEM158 EREG HECW2 TSPAN7 LASP1 PACSIN2 NAGA PCDH10 BHLHE41 KLHL22 CNTN3 HSPA5 PLA2G6 LDB2 OAS2 OXTR ABCC3 PIR S100A4 ABCC5 AJUBA RAB23 ST6GAL1 GPR143 PRKCH MAP3K1 RPS4Y1 RASSF3 DCT ITGAX RRAGD SLC23A2 MYO5A ARHGAP22 PMEL IL6ST ITGA11 CYP1B1 IRX6 GABRQ ST8SIA5 TRIM22 DPEP3 DGCR6 RTN4 PIK3AP1 KCNAB2 EGLN3 GJA3 GSTM4 CSNK2B ALDH4A1 LAMA3 GYPC ZFYVE27 ZNF804A SLC10A3 C12orf75 DMXL2 MOB1B FAM167B MMP8 FGF5 GRAMD1B IL17D MFGE8 MUC13 NR3C1 ANGPTL4 PPM1H THSD4 GNAL CD96 B3GAT1 INHBE XAF1 NPAS1 F2RL1 POSTN TRHDE ODAD2 ISG20 TFCP2L1 ZNF706 ZNF185 OCA2 PXDN GSTO1 S100B PDZD2 CSF1 PINK1 TMC6 ACO2 MAPT TRAK2 STAC NMRK2 ITGA9 RASSF2 AVPI1 SHISA5 TAP1 CXCL8 GSTT1 DPF3 SLC5A4 MKX KDM5D SLC2A11 ADAMTS6 MYH10 GPNMB COL6A3 SDC4 RTN1 SAMD12 SPDL1 MOAP1 LAPTM5 SORT1 HSF4 CHD7 ANTXR2 RAB3C MPP7 NME7 GRK3 B4GALNT3 CCDC68 SNX30 NHLRC3 ZNF74 RAPH1 TOM1 MPP4 LYPD6B VIPR1 PRUNE2 DIPK1B INSYN2B ST6GALNAC2 ADAMTS4 SPIN1 ADGRG1 CNNM3 CRYL1 LAMA1 TPCN2 TANC1 TRIM59 TRUB1 A4GALT SULF1 DOCK2 TGFB2 FJX1 ATP6V1E1 KRT18 SH3TC1 OAT USP9Y LYSET RPLP1 SLC16A10 CRYAB RELB COBL MELTF HDGF REEP6 AQP1 TSPAN10 NALF2 MAD2L1BP GPM6A CRACD SGCA CRIM1 SRPX2 ASRGL1 FCRLA KRT80 RHBDD3 SCUBE2 UBE2E3 RAB3A ATP1A1 FAM124A AMPD3 CDC42EP2 ELL2 LTBP1 CITED2 ADCY1 BDNF ROBO2 LTBP2 ADAM8 HTR7 TMCC2 GPR153 EDIL3 ATP10A SLC38A8 TDRD9 RAB11FIP4 MEGF9 BIN3 PRR5 RLBP1 CTNNB1 ABCC9 CLDN11 TRIM58 PCMT1 TSPYL5 SRF ERBB3 ARL4D GAB2 THEM6 PPP1R14C KIAA0930 GLUD2 FOSL1 CACNA1D DCN TNFAIP2 VEGFC MAST1 SNED1 CPA3 NTNG1 SECTM1 MMP2 ADGRG7 FLNC ITGB4 MYH14 EGR3 NMI PODXL TBC1D14 RGS10 POPDC3 SMURF2 TXN2 IL7R SKIL GOLGA7B PPP4R1 RGS20 VIT ROPN1 TGFBR2 ECE1 ACP5 TFAP2A ST6GALNAC1 CITED1 GLMP DKK3 PLCL1 ANOS1 ATP7B KREMEN1 PLEKHG3 NET1 ENTHD1 LOXL1 LRATD1 FAM180A NFE2L3 KREMEN2 TCEAL3 PLEKHG1 SEMA6D ZNF536 TCFL5 MGAT4A PTX3 LEF1 GAPDHS CELF2 GALNT13 TTL TYR TMEM64 MYC STX7 MAP6D1 C1R KANK2 KBTBD11 DENND1C RAP1GAP IGF1 COL12A1 DHTKD1 EFEMP2 MYO10 FERMT3 PLAGL1 SCARA3 LAMC1 CDH13 NR2F1 BDKRB2 CCBE1 NALF1 TENM2 ABRACL HMGCR SPEG SLC15A3 PDE1C CASKIN1 GPAT4 MGST1 PPP1R13L EDN1 TEKTIP1 RASGEF1A ACSL3 PLEKHB1 AOX1 BCAR3 SIPA1L3 ARRB1 RAB33A GABRE CMKLR2 PELI2 MPPED2 COL25A1 COL13A1 LPL SYBU CDH19 ST6GALNAC4 PIK3C2B LAMB2 CD274 PTCD3 SOX8 POU3F1 LPAR1 MERTK NKAIN1 PVR SLC1A4 GDPD5 OGDHL RAB6B FZD2 STC2 MYL9 E2F7 IL11 CYTH3 GPR39 BIRC7 PDGFRB WDFY1 SORBS1 FOXG1 ARL4C FAM43B CHST6 KAZN TRIB1 PPFIBP2 TMSB10 RFLNB TRAM2 SCG2 FBXO7 GNPTAB WNT5B CPA4 ARVCF NTN4 TGM2 STXBP1 LARGE1 TULP4 DDI2 ALDH1A1 MAP3K20 ARNT2 IDI1 SOX9 TPM2 KLF10 PRTFDC1 FGD4 OXSR1 RGS1 NDUFAF4 ALPK2 HMGA1 MINPP1 FBN1 CDA LAMC3 IDO1 CIART ST8SIA6 TANGO2 SLC39A11 TOX2 ITGA2 PLD1 PARM1 TMPRSS5 NETO1 FRMD4B SHC3 MPC1 FAM149A BLK PPA1 STOX2 TTYH2 DGCR6L EN2 SOD3 CA14 STXBP6 FAM20C OASL SAMD5 LOXL2 PRXL2A ADGRL4 SOX5 ARHGAP23 APBB1IP HMCN1 BASP1 LAD1 SORL1 TNFRSF10A SDCBP INPP4B TOR1B BNC1 PROS1 ZC3H12A MAP3K14 MPZ CDK18 GGA2 TMTC2 FMOD APOC1 CFI MYO16 IGSF8 SLC35F1 ACACB PNLIPRP3 OSBPL1A PNPLA2 PAX3 MX1 TCF4 IL1A PKLR NID2 IL6 PLAU DNAJC12 TRABD2A TNFRSF14 TP53 VGLL3 ENTREP1 PLXNC1 ADAM23 MREG SFXN4 SOX6 ATG7 PDGFD EHBP1L1 SEMA6A GPR137B HSD17B14 ERMP1 FRMD3 DTNB NPTX1 MITF THNSL1 ATE1 HAGHL CD163L1 RPS6KA2 MT1E LDLRAD3 KCNMA1 FAM20A CSF1R GK SOCS5 TMEM170B MEAK7 CCL2 MXI1 PMP2 RHPN1 BICDL1 CERS1 PDE3B NGEF MCFD2 SDC3 WDR11 ADAMTSL1 MAGEA10 ERAP2 GLIS3 GNPTG AKAP19 SLC12A7 SLC7A8 MYH9 IL16 PAG1 NXT2 TBX3 FOXE1 CACNA1H CARD14 EFHD2 PCDHGB4 CHKA S1PR1 JPH2 SCML4 SP100 SLC45A2 LCP2 GSTM1 ADAM11 ITGBL1 INHBA MYL6 PLP1 CHST11 IGFBP6 PFKFB2 FN3K NEXN CYGB LIPA RENBP CEACAM1 ADAMTS17 ATM CHCHD10 TEX15 CD151 ZNF704 SLC25A23 ASB13 LMO7 LOX GREM1 CYLD TYSND1 PSAP SERPINE1 CDK5R1 KCP ZNF385D RGS4 RAB38 SMPD2 PSG5 PML PDLIM5 RIMS4 PEX5L CFH TAB3 NPM3 SGK1 ZNF865 SCAMP5 CUBN TC2N SLC24A5 TDRD3 IRAK2 IRF4 PPARGC1A NUP210 MAF PLA1A SPRED3 EPHA2 RAB27A NANOS1 PLOD2 ANKRD44 FAXC WDR91 SH3RF2 TNFRSF19 SLC16A1 PMAIP1 SESN3 CTNNA2 BCL3 TFPI2 RAB3B B3GNT9 LRRC17 TBC1D16 ENG ZNF415 WHRN CERS4 CDH1 FGF2 EDNRB HSPB7 FOXF1 TPM1 HRK CHRDL1 SYT1 ALDH1A2 CHN2 DSTYK PPARG ACE CAPG GFPT2 S100A16 FBN2 SSC5D GALNT3 IGFN1 PLIN3 KRT81 TTC39A IRF1 LGALS3 LONRF3 NDN SLC38A2 MINDY2 BEST1 SLC25A16 PIP5KL1 GAS6 EPHB2 RND3 PDK3 CCDC80 PRODH GLB1L2 CHMP4C MX2 SEC11C ATP2B1 PSME1 FBLN2 RASA3 DDAH1 VGF FXYD3 ISG15 LPCAT1 HERC6 IFITM1 POU3F3 QPCT BCL2L13 IL20RB LRMDA MEOX2 CLU PTPRN AXL SPATA18 GNG7 MMP19 KIRREL3 CLIC2 TKTL1 PODXL2 MID2 PPP1R3D DNMBP ZNF138 TRPM1 NRG1 OSMR ZDHHC11B KIT DOCK5 DUSP15 ADGRL2 RIN1 GBP1 TUBB4A RARRES1 TRAPPC6A FAM217B ISM1 APOL3 GNAI2 CCN4 FUT8 COMTD1 RELN LAMB3 CLMP CHCHD6 SPATS2L FIBCD1 KIF1A GALNT6 TRPC4 TNIP1 TCTN3 TNFRSF11B DLGAP1 CTTNBP2NL NKAIN4 PRKCZ SPOCD1 MT-CO1 MLIP SLC16A2 THBD DSE LRRC15 FOXC2 FCF1 HEY1 SCIN CCN1 NR2F2 CLUH FPR1 RRAS2 COL5A1 FARP2 RAB27B CABIN1 BCAN DIP2C SLC22A23 SH3RF1 PRDM7 KNDC1 ADAM10 LMTK1 FUOM NTSR1 VASN JCAD LMBRD1 SASH1 IL1B SEMA4B SLIT2 IL12RB2 ST3GAL4 PRMT7 SLC16A6 USP6NL CYP27C1 HIC1 EIF1AY WIPI1 ELK3 NOTCH2 WNK2 SLC17A9 EFNB2 IL4I1 KCNT2 CXCL1 SLC6A8 HSPB8 PRDM8 CCL5 LRRC4 PARD6G TMEM98 FRMPD4 PARP3 SIAH2 IFI27 EMILIN1 MYO1D C11orf96 TYRO3 IGFBP3 COL9A3 ASPH SMOC1 MCOLN1 FZD3 GALNT10 HPGD HBEGF TCP11L2 SFTPC ASAH1 ITGA7 STEAP2 PPARGC1B SYT3 MICAL1 ALDH3B2 FOXO4 MYLK CGN MED15 FTSJ3 RTN4R GCNT1 LAYN FGF13 CPE CREB3L1 TSLP EFR3B HES6 IFI6 PDLIM7 OLFM2 CDH6 MOB3B PPP2R5A PCDHGA7 HMG20B TLE4 NHSL1 CXCL3 RPS12 ADAM19 TBC1D7 PRDM1 RUNX2 CLEC2B EGFR IL6R APOD GPRC5B UBL3 C10orf90 RSAD2 ANKRD46 ABI3BP IKZF2 NAT16 RSAD1 PRKD3 ATP6V0E2 SAMD9 MT2A SETDB2 DOCK3 KLF7 RNF144B STX3 HAS3 TESK2 MAGEA11 EPHA5 OPLAH FAM53B MAGEC2 SPOCK1 CFB SPACA6 FEZ2 FMN1 ATP11A CLDN14 SPANXD SCN2A NRG3 CXADR UCHL1 PBX1 ASPNAT CCNC SLC16A9 ESRRA HEY2 TFE3 PRKCB MYLIP INPP5F PAEP ANKRD13A VCAM1 ZFY TLE1 LRGUK GALNT5 SERPINB2 MMS19 TMEM229B GPM6B THBS1 IFI44L SLC7A4 RFLNA HYI KLF15 KRTAP19-1 TSPAN3 SOX10 SGSM3 CPVL DIPK1C MCF2L QSOX1 SORCS1 TPPP TMEM255A CDK2 WNT7B CD248 TRIM2 ATP6V1C1 CCDC171 STAT5A NIPSNAP2 C3 GUCY1B1 SLFN11 DRAP1 TNFRSF9 FAM241A DDX3Y G0S2 COL6A1 SH2D4A AMDHD2 PKNOX2 CES3 USP54 RIGI ADCY2 RASA1 MSI2 MXRA5 MYOM2 TMEM33 SHC4 PDCD1LG2 WIPF3 IVNS1ABP KCNS1 PNMA8A CPED1 ABCB5 CCDC78 MAP4K4 SRGN BAMBI LDLRAD4 EFEMP1 TYRP1 RIPOR3 GJB1 TSPAN33 MYCT1 ARSG SHTN1 SLC14A1 F2RL2 HEG1 ACSL1 SLC27A3 SBK1 FOXR2 ADAMTS12 COL6A2 ING2 NUAK2 CD320 NHS DPYD IL32 ODF2 LOXL4 TRIM63 FAM89A BAAT SCARB1 POLR3G DKK1 CPN1 NECTIN2 RASGRF2 PHACTR1 ACAN BORCS5 GPR19 TMEM200B FGF1 HS3ST3A1 ARHGAP19 FBXL7 COL5A2 CAPN3 STC1 IRS2 PDZRN3 VCAN MFAP3L SEC24D MARCKSL1 GM2A MIMS2 ADGRB1 CLCN5 IFIT1 ERRFI1 EPM2A CA8 GPR176 PLK2 CRTAC1 ANXA10 LRP2 UTY NLRP3 NSG1 ANO4 SREBF2 PDGFC QDPR APOE NMNAT2 TRAF4 TINCR RAB32 GABRA2 CAV1 HS1BP3 LGI3 RHOQ JUN COLEC12 COXFA4L2 AMZ1 PDE10A PLAUR ELFN1 UAP1 DENND2A GRAMD4 SAMD9L SERINC5 AKR1C3 TAMALIN ATP8B1 ITPK1 PGBD5 PPP4R3C BCL2 MECOM C6orf141 SCG5 ATRNL1 TTLL1 SHE RETREG1 DUSP22 ID1 PTGFR ROPN1B TRIM51 PDK4 SMAD3 C21orf91 HPS4 NECAB3 FNIP2 LYST CACNA1C MLANA FSTL3 RYR2 SLC19A2 NRP1 CDH3 SERPINB7 EXTL1 RNF125 TRIML2 CLCN7 MYPN NEDD9 ZBTB10 IFI44 PEBP1 HTR1F CA9 COL4A6 NCEH1 TRIB2 NNMT PTPRZ1 DPF1 COL1A2 RASIP1 POU3F2 SLC18B1 TNFSF18

Column: ncomms14343-s4.xlsx-GSEA-PROBE
Caption: Supplementary Data 3GSEA comparing the in vivo ZMEL1 signature to human melanomas with the invasive or proliferative gene signature
Genes (249): VCAM1 OCA2 SSH2 SLC38A8 FAM124A SGK1 KLF7 JCAD STAC TRAF4 APOD FRMD3 GPNMB TMSB10 CLDN14 KLF15 RASGRF2 PMEL STC2 IL11 RND3 COLEC12 ITGB1 AOX1 PDGFB TGM2 TAMALIN ERBB3 ARVCF ASRGL1 PCDH10 NFE2L3 ODAD2 BICDL1 B4GALNT3 SCG2 BCL2 JPH2 SLC25A23 HSPB7 CDK18 MAPT EPHA2 RRAD DNAJC12 KCNT2 GPR68 ALPK2 RBCK1 TFCP2L1 EPAS1 SLC27A3 VIPR1 ANPEP IFI44L IGFBP6 MARCKSL1 MAP6D1 NUAK2 EN2 RAB38 GJA3 TDRD9 FERMT3 ADCY1 ASB13 CYP27A1 NCEH1 TTYH2 NET1 SCIN KRT80 CCN4 RIPOR3 SLC24A5 ITPK1 CAPN3 ATP1A1 ITGA7 SLC7A8 MLIP TRIB1 ST3GAL5 CERS1 CRISPLD2 MPP7 PIP5K1B PITX1 RENBP IL4I1 FAM20A GPR137B STXBP6 TYRP1 F2RL2 SBK1 GUCY1B1 CCN1 EGR3 SLC16A6 PRTFDC1 MMP19 AQP1 TENM2 CFB MYLIP HEY1 MYC PRDM1 ITGA2 GAS7 COL6A1 MREG TRIM63 INHBA CA9 SEMA6A PLAU HPS1 CA12 SKIL CHKA APOE RFLNA NME7 FAM167A BIRC7 MEGF9 MAPK4 COL5A2 PRKCH REEP6 OGDHL INPP4B LRRC4B FAM161A IRF4 NMNAT2 NHSL1 ACAN FAM89A FBN2 LAMB2 SOX8 NPTX1 PKP2 EXTL1 IL12RB2 GSTT1 KDR PTPRN FAXDC2 POU3F1 APOC1 IL7R HSPB8 MCF2L CXADR B3GAT1 S1PR1 TANC1 CAPG TYR SLC35F1 CCDC78 THBS1 PRODH NFKBIA SLC6A8 ERRFI1 FZD2 LMTK1 ACP5 TC2N ATP6V0A1 RASEF G0S2 CFI STC1 GDF5 FLNC MKX RELN ITIH5 NR2F2 MYPN HSD17B14 TSPAN33 GAB2 CELSR2 TTL CPED1 TRIM58 LRP2 CARD14 PAPPA CYLD HSF4 TMEM119 PARD6G GALNT3 HECW2 ADAM23 FOSL1 QDPR FBXL7 POLR3G RAP1GAP BNC1 ZNF536 PTX3 PCOLCE TNFRSF10A HMGA1 FGD4 CNN2 NRG1 ADAMTS6 FMOD MXRA5 S1PR3 SLC45A2 SPATA18 SLIT2 OSMR CYTH3 ANGPTL4 CHST6 JUN HSPA12A TBX3 PDK4 MAP3K14 ALDH1A2 ABCB5 RAB32 SERPINE1 GPR143 MELTF GJB1 MPC1 NRP1 EFEMP2 CD274 NECAB3 ARL4C IL6ST NMRK2 COL12A1

Column: ncomms14343-s2.xlsx-ZMEL1_disseminated_vs_parental-Consensus_human_orthology
Caption: Supplementary Data 1This is the analyzed RNA-seq data demonstrating the gene expression changes of the ZMEL1 melanoma line either in vitro or in vivo after transplantation into casper larvae
Genes (2349): ABCA1 ADRA1A ZNF710 BEST2 ESR2 CD37 PIEZO2 TRIM55 KCNJ13 THUMPD2 PRSS12 CLDN5 NAA40 C4A ELF3 AASDH ATIC PITPNC1 LSM10 CLDN19 ARPC5 CYP3A4 SANBR PSD RAPGEF3 FAM228B ZYG11A SAMD3 GDPD3 MPC1 BAX SCRT2 CAMK1G CCN1 KRT17 ANKRD2 ELOC PFN3 VWA7 RXFP2 PCDH7 APOM GCH1 HEXB GJB4 LRP2 GIMAP7 ALX3 MOXD1 KANK3 TBKBP1 TMEM205 NFATC2 SLC3A1 MYCL BRD8 OMD ACTN4 RAB11FIP3 DSCAM H1-5 STAC HTRA1 TRPM6 FGFBP1 APOO PACS2 CYLD ETS2 KIF20A CEBPD CELF5 F2RL2 HS2ST1 LRRTM4 TGFB1 CMTM8 PAPLN PGM2 ELOVL2 VIPR1 CD9 DLK2 PRMT2IP DENND2B MTSS2 CLCNKA CLOCK PTX3 MAPK4 SHROOM3 B3GNT2 FERMT3 KCNK4 RHCE CPXM1 CIMAP1A TAS1R1 OGN SEMA5B TBX19 PLEKHG4B TMEFF2 CACNB1 ANKRD33B CLDN4 MIXL1 NFE2L1 KLHL6 CLGN TMEM119 MVP GLS2 HSPB8 AVPR1A MFN1 CCN4 AQP10 CNN2 GALR2 RFTN1 SYT14 H3C3 ATP6V1A MLF1 SPARCL1 ETV5 TIPE2 MYL7 ELMOD1 NUDT13 TNNC1 PRTG GPR137C SIGMAR1 RUSC1 ARVCF ACACA NCF1 SNX33 TM7SF2 MAB21L3 H2AX KIRREL1 UGT1A1 KCNB2 NPAS4 JAKMIP2 EMILIN1 RASSF4 CENPV GPRC6A TMEM38A SLC39A10 NRG1 NTNG2 TSHZ3 LYN SYK NLRX1 GSC2 XIRP2 PHYHIP PRTFDC1 CA5A MYH6 TRPM4 RUNX2 NPFFR1 MYBPH UNC13D PTPN6 YJEFN3 KCNK9 EPHX4 DENND3 ADAMTSL5 HLA-E VPS72 TMPRSS3 NCAM2 TMOD4 TTC34 ARHGAP25 TLR9 TINF2 UCN SUSD6 SLC32A1 MSMO1 NMRK2 ITSN2 DNAH3 MCM6 RDH12 SLC6A8 HSPH1 CASP6 GABRB2 DBI FBN2 ZNF831 RHBDL1 PPAT MXRA5 SLC8A3 NSMF AOX1 NHSL2 KY LIM2 MVD TGFB3 TIMP2 CACNA2D4 SOCS3 NHSL3 MAPT ANKRD16 POLR2A PRKAR2A RASEF AK5 FHOD3 AIFM3 TNFRSF10A MYOZ1 PCDH1 CTSB SLC9A7 CBX7 IGSF9 RAPGEF4 FCGBP LUZP1 LRRC75A STIP1 FOLR2 IL17RD SYCP2 IL2RB DPP6 DNAI3 HSPA1L FAM181B LZTS1 LRRC74A SYTL2 ADAMTS7 KRT15 ACSM3 EPHB3 IFI44L TMSB10 GM2A GAS7 PDCD4 SCARA5 ANK1 CHCHD6 ARHGEF37 TCF7 NECTIN4 JAM3 RAPGEF5 PLCL2 DHRS3 APOH H2AC21 MSS51 ASB16 APMAP SMYD2 GPA33 ABCG5 IL7R IL12A SAT1 RAB11A ADD3 TCF7L1 KIF5B P2RY2 PRSS23 GCLM ADRA1B IGFBP6 ADAM23 CELSR1 FAM13A STEAP4 DNASE1L3 BIRC7 FAM78A P2RX5 DLG1 KBTBD13 TMX2 MINAR2 LRRC58 TRIM35 ZFP36L1 SNAI2 FOXJ1 KCNG3 SPINK2 PLPPR5 SALL4 ASAP1 FAM89A GPX1 SKIL RNF157 ZPLD1 GABRA1 FTMT DLGAP3 EPHA4 CP GATM MMP20 CRYGN DOCK9 BRI3 CCDC85B S1PR1 CD58 ROR1 TAGAP G0S2 CCNG1 LAPTM4B POLR3G MLIP COL27A1 LRRC31 DECR2 HMGCR CFI GLT8D2 CISH PPP2R2C TGFA SIK2 LRFN2 GADD45G CHLSN TMED1 LINGO2 NAV1 FDX1 VCPKMT EGR2 ARHGEF18 FEV ENDOD1 TMEM150B IRX4 FAM124A ATP5PF UBTD1 FABP7 IQCJ-SCHIP1 SERP2 SLC1A2 ITGA10 DIPK1A CHRM1 ATP6V1H SEMA3F MSX2 PAPPA2 PLPP7 OGDHL TTL ACTA1 PGAP4 SLC8A2 NPB MSI2 IFT27 BIN2 RNF212B SERPINB1 APC2 PCOLCE MT1F ARX INAVA ARL4A TFB2M FASLG GDF9 SWT1 MINDY3 XPNPEP2 DNAJC12 RASGRF2 H3-3B PIM1 ITGA7 MYO1E COL5A2 ISM2 EVA1B REXO1 UNC13B ENTPD8 PRKCA HEPACAM2 TMBIM1 PLXNB2 CAMKV ARID3C FGF7 H1-3 NUDT16 SPTSSB DGKH RELL2 TMEM51 COL21A1 ZBTB37 IRF2 CPN2 NECAB2 GJA8 CALCB CKB RAB44 SYT12 ARHGEF19 PTGR1 NT5DC4 MMP23B CRYBA4 PLCG2 PHKG1 SLC16A6 PTPRE SETX SLCO2A1 RBCK1 LRFN4 TMEM26 HS6ST1 FTH1 SNAP91 MAP3K14 CILP MEGF11 EPHA2 FOSB SPAG16 PCNX2 GLIPR2 NFATC4 ASB18 GPR156 PTK2 ITIH6 FREM2 PECR PAICS PRDM14 UBXN11 LRRC73 INSL5 XKR9 DHRS7C RHBDD1 STXBP6 BIN1 CLSTN2 ATP6V0A1 AJM1 CRY2 CBR1 HIGD1A PTPRN DDIT3 JAM2 CPNE2 MYCN TLX3 FILIP1 DRC1 SPEF1 IGSF22 DCLK2 CFAP43 MAPK13 ARHGEF10L DLG4 ANO7 RP1 SLC26A4 SMU1 SLC27A1 CRACDL KCTD8 SCG3 CCKAR MFSD8 COL4A5 FHL3 VMO1 GPR132 ITGA3 POPDC1 SCIN GPC2 SPATA18 CD109 SLC12A2 AIFM2 RIPPLY1 NKX3-1 RRM1 LRRC4B CIAPIN1 PABPC1L OPN5 CUX2 NPR1 TNFRSF21 SOCS1 CFB MTMR1 UNC5C KCNN4 SLC6A12 ICAM5 BMP4 IGDCC3 AAMDC PRKCH INTS6 GLUD1 CHPT1 TPBG CHKA C1QTNF12 SERP1 PLCD3 UGT8 PRDM13 P4HTM PLEC DYNLL1 ACAN ZNF57 LRRIQ1 JDP2 ADAMTS6 ARHGEF4 FADS2 CCKBR KCNJ8 CCNP THRB LRRC34 HAPLN2 FXYD5 TRIM65 FZD2 CDCA4 POU3F1 IRAG2 IMPDH2 PNPLA8 EGR3 GNAQ KLHL30 FABP6 SLC39A14 CLDN14 RPRD1A UROC1 CCDC146 CACNG8 MFRP SACK1E URGCP TRIM58 LAYN EVA1A CILP2 SALL1 RASA4B STC2 PFKP HUNK NR0B2 ATOH7 ACAP3 INHBB HES1 MREG RAPGEFL1 B4GALNT3 ARL4C COL4A2 SLC52A3 PRG4 CNGB1 EPX MACF1 TMPRSS2 ANO9 RACGAP1 CCDC110 CCDC90B PKD2L1 ABLIM1 PPP2R5B PLCD4 TRHR DNAJC28 H2BC3 PCDHGA1 CTNND2 CETP DES ADAP1 LEFTY2 ST14 CAMK2N2 DUSP5 STX1B GPR37L1 SLCO3A1 FLVCR2 WIZ KLHL11 KIDINS220 NOTCH1 DRD5 SYT8 ENSA F7 SLC25A1 CLIC6 KLF11 FGFRL1 SLC45A2 P2RX4 PCLO IQGAP3 ID3 CBLN1 EVA1C WSCD1 FDFT1 ATF3 ARRDC1 MYORG MPP7 SRPK3 PARL MTERF1 P2RY12 PRPH KCNT1 USP31 CRABP1 PDE8B ANTXR1 SPATA13 ZP2 KCNJ11 DNAJB5 CELSR2 SLC18A2 SPTLC2 SLC7A14 C1GALT1 WDR1 ADCY1 DIO3 SOD1 NECAB3 HOXD1 LPIN1 NAT1 DNAJC22 ZFP36 ZCCHC24 RND3 BCL2L11 GSTT1 SFRP2 NR5A1 PRELP RBM44 MCOLN3 MAP3K20 TMEM236 GYS2 TLCD1 CDKN1A ABCB5 C8G PRRG4 CD74 OSMR SRD5A1 GLUL TRIM36 ALX4 PTGES3L HDAC4 RFESD HSD17B14 CDON THNSL2 WAS MAP3K12 DAB2 SERPINB6 NWD1 MIF SCN4B EHD2 MTMR7 TRIB3 CACUL1 SLC45A3 ZFYVE9 GBGT1 KCNK13 PRF1 JHY TYROBP TC2N MYL10 ABCB6 KRT80 ARR3 ACTN1 MUC5B TBX3 CARM1 GPC5 NEFM MKX HGF IL13RA2 LXN PDE6A FOSL1 SLC27A3 ZBTB2 VSTM4 SYPL1 KSR1 TKTL2 RMDN1 MSH5 RALY BARX1 HIVEP3 HMGA2 DNAJB9 MB21D2 MYO7A KIAA1217 CYP2D6 DYNLT4 SLC30A4 SLC17A6 RNF19B FGF4 ARMC2 SLC22A4 CTH TSPAN33 VWA2 CPAP CCR8 MEF2C ADAT1 CCNJ CHIA TP53INP2 LACC1 STMN2 TMEM179 DNMT3A TGM1 BHLHE40 SOWAHD PLTP FAM107A SLC23A2 SLC35A3 SEMA3A GUCY1A2 SLC3A2 TNFSF11 DNHD1 GABRR2 MCMDC2 CHGA TRIM63 MYC KAT2B LIPE ITGB1 FLNA IRF4 KRT3 CCND3 STAB2 KCNQ3 FAT4 ADCK5 FHDC1 LPAR6 CASP10 NR2F2 DST SLC19A3 BICRAL GLDN C1QTNF9 ANPEP CCN2 LAMB2 MTCL1 CXCL11 PROM2 ADAMTS1 ESYT1 CCDC88C GPR35 GTSF1 ASB2 DNAJB1 BCL2L1 ETNK2 CBFA2T2 RETREG1 VENTX CHST7 GSX1 ENTPD3 CRLF1 PPP1R15A CITED4 LSS NEK10 HCN3 KLF5 LTA KLF9 FYN KCNQ5 WDR38 SLC41A2 UACA NOCT ADRA1D RAB11FIP5 ENC1 MYO1D SLC25A48 SLC16A5 OPHN1 USP21 PCARE FGL2 PCYT2 KANK1 MMP3 LUM SPART BATF3 RBM20 SLC16A3 LMTK1 ITIH2 SULT1A1 MAFA HSPBP1 DUSP14 CENPP GUCY2F MBOAT4 APCDD1L LIMCH1 BNIPL BCR IL15 ANXA2 AIPL1 ECM2 PPP2R2B CYP17A1 CSPG4 TRPV6 MACROD1 SYNGAP1 KATNA1 AMPD2 BBOF1 SNAP25 ATP2B3 RAB36 FZD7 TRPM2 GAS2L3 ITIH3 ST8SIA2 KCTD15 MED1 SLC15A1 PIP5K1B ADCYAP1 SLIT2 RABEPK IL6ST ABCB11 BSN SQLE SFXN5 CFAP300 MYO3B FDPS LIMA1 SPIRE2 EBF2 PLEKHA7 HHLA2 LRRC23 RASGEF1B RAB34 GSTM3 GRM5 PLA2G4C SEC14L3 MAP1A PRODH KRAS SLC7A6OS PROKR1 ADAM22 P4HA2 JPH2 ABCA13 FOXO3 SERPINF2 SLC25A38 PDIA3 RBM24 SLC7A7 EEF2 PREX1 EGFL6 PHOX2A GABRA6 MNX1 SMARCAD1 NEXMIF JUN ATP8B3 HOPX FAM161A TDRD12 UBN2 SLC29A4 GTF2IRD1 PEAR1 ACSL1 FOSL2 MAFB NPC2 MMP19 SCAMP2 CRIP1 SLC6A9 RSPO2 CXXC5 GRB7 NUAK2 TMUB1 HBZ NT5DC1 IMPDH1 SERPINE1 IL12RB2 MCM2 OCM2 PTCH2 CNN3 LSM12 COLGALT2 ACOT2 AHSA1 CYP2W1 SOCS2 ASIC1 CAPSL KDR ANO1 HIBCH TRAF4 IRX1 KCNN2 CCL26 ACOT12 PIM2 JPH3 RGS9BP GRIN2B RBP4 CIMAP1D DRD2 MTMR11 GSDME EPDR1 VAV3 ACSBG2 CSF3R UBE2O REEP6 NYX LMOD1 NGB NTRK3 KLF15 HBE1 FBP2 CIT ADGRE2 TACR1 RABEP2 CCDC39 PPP1R10 CA5B STAB1 BRDT NEB DUSP26 ADGRG3 PRKAG3 ACSL4 PRKAR2B SPTB CCDC136 RELT DNAJA4 FOXF1 SLCO4A1 HSPA8 FGF2 CTSE RABGAP1L PAQR7 ULK1 MELTF TP63 STRC TRPC6 PCNA MSANTD4 SLC45A1 RUFY3 TRPC5 FOXD4 SLC4A1 PNCK BAG3 JCAD FSCN1 MIP TNK1 SLC35F1 KYAT1 TMEM132D AOPEP SEPTIN3 KLF3 TBX4 HMGXB3 MYLK2 FOXD2 DRC7 NME5 HSPB7 LAMA4 SIRT2 TDRD6 SC5D NQO1 NET1 PGBD4 STRIP2 SRMS KPNA2 INPPL1 KIF21B RAB9A GPNMB DUSP23 CDCP2 COL4A1 PCDH11X GRIN2A THEM4 DRD1 GIMAP1 KLF13 CNGA3 TDO2 CHST15 KCTD7 LGR4 ATRN LSP1 CTSS CD276 CFAP251 TAL1 FZD5 GZMA RAD51B PC TMEM88 PPEF2 EPHB4 MXRA8 DLL4 PZP RGS7 PHKA1 GALNT16 PAX7 TAMALIN TTLL2 MYADML2 PDGFB PABIR1 ZFAND2B CDK18 SNAPC1 NMNAT2 ITIH5 ARRDC2 IFNG FMN2 EPB41 FYB1 GADD45A MGAT3 RAB8B LTF NEURL1 OSER1 SLC2A9 NIM1K SYN1 RRH TFEB B3GALNT2 SLC35G2 LZTS2 BICDL1 FGF3 MKNK2 NT5E TRAF3IP3 FMOD ADGRG6 NWD2 BLNK SLC7A8 GPX2 IL4I1 SOCS4 C1QTNF2 ACLY IFIT2 ANK2 SOX8 TMEM14C KCNK2 SPRY2 CYP2J2 CAPN14 TOB1 ZFP36L2 PDZD4 ELOVL6 CFAP45 PLK3 OAZ2 CORO1A TNNI2 PPM1A MKNK1 SOX3 PCDH10 SNU13 STK10 ZMYND12 TMEM37 SGK1 TCF21 VCP RAB5IF HSD3B2 LOXL3 WBP2 SLC24A5 VSIG10 ZP3 SYNPO2L BCAT2 IFFO2 RAB32 RCAN1 DUSP3 CFL2 IRX5 PRL RBP2 ROBO1 CDKN2D TRAF3IP2 CAPN12 MPI KCNK18 RPS6KB1 COL16A1 NOTUM ATL1 PLEK2 SYNC SCRT1 ARFGEF2 CALHM2 RALGDS CCDC117 IL10 SLC25A4 LRIT1 CXorf58 MYOT VILL ABCA4 TTLL6 SNX18 UNC13A IFITM5 MEGF9 FGD4 C1orf21 ANKEF1 PYY LRRC53 CIPC ZFHX3 HSPA4 ARID2 H2BC1 ASB13 CLDN15 NRTN ESR1 SEPTIN12 UNC80 TFE3 RPRM MRC1 HEYL KIF13B ALOX5 DBNDD1 ARL2 DNAAF19 PPFIBP1 SLC5A3 CCDC141 AKAP1 MSH4 NAALAD2 SPTBN4 KRTCAP3 G6PD NLRP6 COX5B LIN28B OTOP1 OTOF SPEF2 ANGPT1 MYO15A BRD2 ELF2 ZNF76 AGRN SAMD7 FBH1 NFE2 PROC CLDN22 PDZK1IP1 CNKSR2 MED31 STMN4 PREX2 PCK1 CAVIN2 CDH23 SDR42E2 MUC4 FOXN4 CD8A CNGB3 GPHA2 DAPK1 GUCY1B1 MYL4 TFAP2E SPOCK3 CRABP2 HYAL4 MAP6D1 CST6 CKMT2 PTPRJ TAGLN2 GPR4 TLR4 MFSD1 DYTN CRIP2 NAPG TMPRSS7 PAM HK1 ERG28 ROPN1L DLL1 GATA1 KLF4 MED4 DNAI7 KCNA4 RPA1 GFRA4 GRIN2D MEIOB KIF5C TRPM5 ENDOU STK32B GNPAT GLTPD2 TNNI1 CHRM4 CNTN5 GAS2L2 KLHL5 MATN2 ACSS2 PWP2 B3GNT7 SST HERC4 CA12 GALNT3 KISS1R GNB5 ELOVL4 LHFPL4 MTHFD1L SCN8A THBS4 SERPINE3 SCAF11 BSX MPEG1 PRSS35 HEXD TBPL1 OPN4 FAM43A FNDC7 CNFN DLX3 MAST2 SNORC AKAP13 ANKRD24 ESRP2 AKR1B1 GRM1 BAIAP2L1 TDRD15 EMP3 CHRNB1 LRRC15 CPEB4 ACER2 LHX5 GSG1 SFRP1 RGS7BP TRIM54 UNCX CCDC78 SCG2 NPTX2 SCCPDH PPOX CYB5D1 ASAP3 ZAP70 SHPK MYL11 CA8 ADGRG4 GIMAP8 CDC50A NKX6-1 GRINA KCTD14 RAB6A MGAT4B WNT2B GIMAP4 TARDBP NSDHL PKP3 ADGRE1 SLC38A8 PKHD1L1 TATDN2 F3 NME7 SRD5A2 HRC RADIL ZNF502 ERBB3 DHX32 SLC44A4 DHRS13 FLRT3 ADAD1 NIBAN1 MUC3A COL28A1 RFLNA SFTPA2 SLC17A7 TMEM169 SHISA7 EML2 RHOF VRTN OSBPL2 NDRG4 GAS2L1 PHF5A CASS4 TBX5 CD53 ADAM9 CHAT IL11 FLNC CCL28 ESRRG FLT1 GMIP SOX17 RGS16 JUNB TUBA1B OLFML2A UGT2A1 TMEM240 RGS3 FBLN5 GJA3 SWAP70 USP28 NOL4L INHBA SLC5A8 DNAI4 FBN3 COL2A1 IL4R HPD ELAPOR1 KCNT2 GYG1 HTR5A SLC35F2 PJVK TDRD9 ANGPTL4 QDPR CCL7 ATP6V0E1 NFKBID PTGS1 FAM167A GJD2 SIX1 SMYD1 CFTR GDF5 KCNJ9 SH3BP1 ATP1A1 MYLK4 NR6A1 PDHA1 SLC5A2 LPCAT1 ST3GAL1 CHST6 WNT11 SPEN SNAI1 HGSNAT CYP27A1 F5 CDX1 HSPB1 APOA1 PRDM1 DDC DHRS12 FRMD3 GJA10 DCLK3 GRHL1 LMO4 MACO1 CACNB4 CKM KCNMB3 QRICH2 MC5R SLA2 C2 CAV2 SIRT1 DLX1 OSCP1 MTCL2 FER1L6 SLC2A2 CD59 GIMAP2 OSBPL11 KERA ZNF503 RETREG2 NID2 RNF212 SYCP1 FGF11 GRN GPR78 GPR143 HECW2 RERGL LCOR EFEMP2 GTF3A ZNF385B MCTP1 PIPOX STIM2 MANSC1 HMGA1 DVL1 SLITRK3 FAAH2 PAPSS2 CAPN11 CACNG2 SEPTIN4 MOV10L1 ITGA2 AVIL PRDX6 SLC22A5 KCNJ3 TLCD2 L1CAM LYVE1 CLNK DDIAS ENPEP SLC43A2 TECRL MYOM3 KLF12 APOE ALPK2 RIPOR3 CREB5 CFC1B EFCC1 FLRT2 SEMA6C CAMSAP3 CACNA1S TGM2 EN2 SPACA4 THBS3 ERRFI1 KIF9 PRR15L CHRM2 TANC1 BEND7 RNF144A KIF26A SLC25A23 IP6K2 GCOM1 PRDX1 AHNAK PRICKLE1 SUSD5 CMYA5 LRPPRC SLC27A6 SYT13 MBD3 ZNF365 TRIB1 PIK3R2 ID2 MARCHF9 MATCAP2 NCEH1 NOXO1 SLC22A31 PLEKHO1 CAPN3 ACSL3 NCOA3 PER1 RETSAT MVK TPX2 CAAP1 MPP2 PANK1 CASQ2 IRGC ABCD2 SEMA6A FCER1A PDK4 IRAK3 GAS2 DMBX1 SCD5 ABI3 PLCD1 OCA2 GDF6 ACVRL1 GAD1 ST8SIA3 TM4SF4 LRAT BGN KIF25 MAP7D2 SGMS2 PROZ MALT1 SYNDIG1L LDHB TLCD4 BMP10 HHATL ABCC6 SMARCA4 EFNA1 CLEC19A FABP3 AMPD1 CXCL12 PITX1 TRIM52 LNPK CCDC185 HSPA12A C7 IL23R ALDOB ZBTB20 ARPP21 LMNA SULT2B1 KITLG CREM RPS6KA5 SECISBP2L ZMYM4 PTPRS GOLIM4 TMEM200C PDE6H DNAH10 TWIST2 C2CD4A MSLN STAT4 PCDH20 AFAP1L1 CD48 NCKAP1L SHROOM2 KCNH6 BTK GRK4 TMEM125 KCNH4 PFKFB3 NIPAL4 KCNQ2 PTF1A PPDPF LTB4R EDRF1 SLC22A17 PACC1 PTMA DNAH11 PHLDB2 NFATC1 NUGGC ITGA6 NTRK1 LHX2 PHC3 COL11A2 MIDN RBMS2 GPX4 ITGB5 PKD1L2 KCNJ2 WDR49 EPHX3 CD101 ITIH4 MLLT3 SCN4A EXTL1 EGR4 LIPC CPTP NPHS1 RGL3 C1QL3 OCLN ARHGEF16 TRIM8 HTR3C GRID2IP SLC5A11 SLC26A6 SYF2 TNFRSF19 FOS ALLC SEBOX SLC10A4 PLAU SEMA3E LGSN BTG1 MEP1A SPATA2L VEGFD MCL1 HSF4 SLC1A1 ADGRG2 ANKRD55 MYLIP GREB1 SH3BP2 IDI1 CHCHD3 SSH2 KIF12 PALD1 CA9 KLHL31 AGR2 SLC22A2 S1PR3 CEP250 GPR68 BNC1 PEX12 INSIG1 AQP1 CYTH3 MID1IP1 H4C14 FAM20A RAB38 GSTO1 MFSD2A EGR1 GIMAP5 LOXHD1 CCDC66 MRNIP COL6A1 CXCL10 ADRA2A TNN MLPH NR1H3 DHCR7 REL H2BC17 GRK1 CSRP3 HIVEP2 P2RY4 CYRIA DOP1A GINS1 TENT5B SCAF4 STYK1 DDIT4 RHOU SHISA2 ITGA1 ASAH1 SLC51A NOTCH3 MOSPD1 MYH7 HEY1 PIEZO1 TSC22D3 DUSP1 RPH3AL UPB1 TMC7 DDR2 ARHGEF15 SVIL DDX3X CRYBB1 FKBP6 FAM131A ARHGAP29 NRP1 RGCC ITM2C GJB1 HROB PACSIN3 ADORA3 IKZF1 CORO6 C2CD4C MIA2 TCF12 ACP5 DUSP8 CARD14 PRSS53 PPP1R42 PTPDC1 PAPPA SLC30A2 ARID3A ATP5MC3 CNBD1 CASR ATP5MC2 GADD45B RRAD FRRS1L TGFBI LETM1 EPS8L3 MDFI GSE1 CALHM3 RYR3 RASSF6 GPR158 GGPS1 SULT1C4 GDPD2 IRF8 TFCP2L1 C1QTNF6 ABCG2 FMO5 MICALL2 IGFBP5 CD274 PARD6G SMUG1 GPER1 DRD3 TM4SF19 MFSD6 PGLYRP2 PAK6 SRSF6 HERC3 HSPA1B FBXL7 MARCKSL1 APOC1 SLC25A19 MRPL12 FGD1 TTYH2 SBK3 PDE4D TAF4B NCAM1 SUSD3 ACAT2 SLC30A1 CASP4 SCN1B CAVIN1 CSDC2 SBK1 MRAP2 STARD13 ASPN PDLIM2 FAXDC2 NR1D1 ZGLP1 POLQ CD44 PRPF39 S1PR4 KIFC2 RELN CDC14A HSP90AA1 CDH26 ECT2L SNX22 RCVRN CEP83 AMOTL2 GJA5 ZACN HNF1B MIMS2 CPNE8 FOXN2 JAML ODAD2 SP7 UNC45B PEAK1 TMEM79 ZCCHC14 KLC3 XBP1 TRIM3 ROM1 HSPA12B NFIC CPT1A TUBB FBXL18 FAM117B CERS1 GPR12 PTPRF RSPH3 H4C15 SYT17 ROBO3 SLC25A24 NFE2L3 IGF2BP3 C2orf69 PPFIA4 RENBP SLC30A8 NIPAL1 WHRN SHANK1 GSTP1 CCDC17 ARL5C ZNF326 MATN3 ETV2 TRIM46 HPS1 PLPP3 ARHGEF3 RXRG NSMCE2 DAB1 GUCA1A TRPV1 GPR137B TBX20 RAC1 UBASH3B CYB5B DNAJB13 FBXO43 TRARG1 ERCC6L COL12A1 ST3GAL5 EMP2 LRRC8D TUBB1 CSPG5 PPP1R1B CRTAM EFNA2 SH3RF3 SP8 HSPA1A ZNF536 CALN1 EPHB6 TYR HRH3 SYTL3 ANKLE2 ABCC8 NOBOX EPHB1 RNF17 PNP DOK3 ANKRD28 AMFR VCAM1 SNCB EPAS1 ASRGL1 CALCOCO1 ABHD15 C6orf89 FZD8 TINAGL1 SELENOW PLG ATP2A1 MRPS18B HECA STARD10 LNX2 PFAS BBIP1 MRPL17 DHCR24 CHST2 CXADR NRARP PKP2 FGFR1 PSAP FBXO41 SMAD9 COLEC12 AIF1L MYH4 KLF6 NHSL1 RAP1GAP HSD17B3 DOCK7 DHDH TXLNB TOB2 WDR27 ACAP2 FAM20C GPD1 COL22A1 CD79A ENG APOD ASB15 COTL1 TMEM184A TIPE3 ZNF532 COPZ2 COL8A2 NXN PTK6 GABRG2 MORN2 MYO1H SLC1A7 PLA2G4A MDK ASPG FRMPD3 EXD1 PLEKHN1 COL5A3 PKD1 KCNIP3 SLCO5A1 PLEKHA6 LMCD1 CCDC80 KLHL40 STXBP4 STC1 TWSG1 H2AC19 GPR142 NTRK2 CAPG THSD7A MAPK8IP1 TEAD3 PDE4DIP GOLM2 SURF4 INA ARSD CYP2R1 FREM3 TATDN3 TSPAN13 SHANK2 ANKRD13B SFTPB LRRC70 RASD1 INPP4B GRIK1 GLIS1 ANTKMT ITGB6 PNOC LRATD2 CHAD TCIM PRRT1 PSEN2 GOLPH3L RIBC1 PTPN9 NRN1 TCN2 ERG KDM7A TMEM123 NLRC3 FOXA2 COLQ HIP1R CCL19 COXFA4 AVP GAB2 TES NES B3GAT1 ODAD3 RNF182 BPGM RIC8A PLEKHG6 IGFLR1 SDR42E1 NTF3 AKAP12 CPED1 LRP1B TBXT ANXA4 EVPL LRRC32 DSG4 PASK COL4A4 DEPDC7 CACNA1A RNF39 PGD GLYATL2 CHRNA7 RDH10 APOBEC2 LMX1A OVOL1 MCHR2 TECR DUSP19 RHOV MDH1 NFKBIA SERPINI1 GPR37 ALDH1A2 CCDC191 BCL2 MYO1F SAMD1 PMEL SLC47A1 E2F2 KLHL35 SLC37A1 HOXC11 FSTL1 NLN TEKT2 MCF2L IGFBP1 CLXN M1AP TENM2 DBP NPTX1 ARHGAP45 SLC27A2 ZBTB7C GABBR2 PIGL MYO5B JUP SLC12A5 STPG4 RSRP1 PGBD2 PRSS1 PLCH2 TMEM116 CROCC MAB21L1 KCNJ15 TUB HSPA4L GRHL3 ASIP HSD17B8 DNAAF11 ACTN2 USP2 OTOS AKR1A1 RAD9B IQSEC3 HCN2 GDA CRX IQCH SLC7A9 TRPV4 SERTAD4 COL6A6 FHOD1 HES4 TTC7A HYAL1 SAA2 CDH10 TMT1A ITPK1 SLC2A12 IDH1 CDC42EP3 TG DOK7 KLF7 SGK2 NR1D2 PTCHD4 ELOVL5 PAH ATE1 THBS1 TXNIP UBC SLMAP TOP2A EBP ABCD3 SLC25A25 RBM47 TRIM61 CA4 CAV1 SENP6 SLC8A1 RAI1 TYRP1 UBA7 PALLD SOWAHA KIAA1614 TSPAN2 LYPD6 CLSTN3 MYPN FBXO36 SPAG17 CDHR1 MAP3K15 SELENOT DERL2 HNRNPA1 CRISPLD2 RASL11B SLC12A1 MPST ANGPTL5 H2BC5 ADCY6 BRSK1 ADH4 KCTD12 POSTN GREM2 PDZD7 TUFT1 ITPKA CYSLTR2
